Source: Rummagene, which extracts columns of genes from supplementary tables. Genes are given as human symbols even where the study used another organism, and not in the table's order.

Genes (12): CXCL8 CCL2 AR GAPDH CCL7 CNN1 IL1B IL33 ACTA2 MYH11 IL6 STAR
Column: cells-14-01426.nxml-Table_1-Gene

Paper: PMC12468129
